Paper: PMC12446291
Source: Rummagene, which extracts columns of genes from supplementary tables. Genes are given as human symbols even where the study used another organism, and not in the table's order.

Column: Table1.docx-0-Target
Genes (6): CD8A, CD83, CD86, CD40, CD4, CD80
